Paper: PMC12164131
Gene lists read by software from the paper's tables and supplementary files (Rummagene). Names were converted to human gene symbols, whatever the organism studied; row order is not kept.

Column: 12964_2025_Article_2289.nxml-Table_1-Gene
Genes (8): CXCL8, CXCR1, IL6, INHBA, MMP1, TGFB1, TNF, VEGFA
